Paper: PMC9342596
Gene lists read by software from the paper's tables and supplementary files (Rummagene). Names were converted to human gene symbols, whatever the organism studied; row order is not kept.

Column: 44155_2022_Article_17.nxml--Knowledge_component
Caption: The responses to the KAP questions are summarized in Table **2**  COVID-19 knowledge, attitudes, and practicesYesK1K2K3K4K5K6
Genes (5): KRT1 KRT3 KRT4 KRT5 YES1
